Paper: PMC9416781
Gene lists read by software from the paper's tables and supplementary files (Rummagene). Names were converted to human gene symbols, whatever the organism studied; row order is not kept.

Column: vaccines-10-01299.nxml--Chemokine_Receptors
Caption: A Summary of the literature review in relation to immune-related diseases is reported in **Table 1**  Summary of the Literature Reviewed in Relation to the Immune-Related DiseasesCXCL1CXCL2CXCL3CXCL4CXCL8CXCL9CXCL10CCL2CCL3, CCL4CCL5CCL10CCL17CCL19CCL20CCL22CCL22, CCL28
Genes (8): CCR1, CCR2, CCR4, CCR6, CCR7, CXCR1, CXCR2, CXCR3

Column: vaccines-10-01299.nxml--Chemokine
Genes (13): CCL17, CCL19, CCL2, CCL20, CCL22, CCL5, CXCL1, CXCL10, CXCL2, CXCL3, CXCL8, CXCL9, PF4
